Paper: PMC12540144
Gene lists read by software from the paper's tables and supplementary files (Rummagene). Names were converted to human gene symbols, whatever the organism studied; row order is not kept.

Column: Table2.xlsx-MsigDB-pain-STANDARD_NAME; Table2.xlsx-Sheet1-Pain
Genes (827): TRPS1, UNC13A, ERBB4, BCOR, IDH1, CHEK2, BCL10, CARD8, POLG, CALR, CASR, GTF2IRD2, ANXA11, KCNA5, CD19, GNB2, STOX1, STAT6, SUFU, ZNF469, LMNB2, NKX2-5, IDUA, PAX2, CYP27B1, BRCA2, BIRC3, ABCG8, CFAP410, STAT4, KCNE2, ABCB11, DDB2, CDKN2B, PRPH, MVK, HBG1, TMEM126B, ZMYM3, VHL, PTPN3, RAD21, ANTXR2, SEC24C, EIF4H, TNNC1, ASAH1, SLCO2A1, MS4A1, PSMB8, DNASE1L3, GATA4, COL7A1, NAGLU, VAPB, FLT1, GANAB, CTSK, TMEM127, UNC45A, HADHB, SLC26A2, MDH2, MT-ATP6, PRKRA, SEMA4A, C4A, SH2B3, GTF2I, ERCC4, DCTN1, KRT5, DNMT3A, CDC73, AMPD1, ALDOA, DGUOK, LRP5, GATA6, NFKB2, GDNF, EDNRB, HEPHL1, COL4A6, FKRP, PKD2, MCM6, CLIP2, TP53, TREM2, SYNE2, SCARB2, TGFBR1, SPG7, NRTN, CDKN1B, PTPN22, ZNRF3, MRAP, RYR1, SH3TC2, LDLR, SPTB, RRM2B, P4HA2, JMJD1C, CCN2, BMP2, ERCC5, IL1R1, KRT17, POLR3GL, DYSF, DNM1L, COL2A1, DEPDC5, CEL, PFKM, TARDBP, EPCAM, MLXIPL, CHMP2B, TNFSF12, COPA, NPPA, TNFRSF13B, COX6B1, HARS1, DSE, MITF, NPM1, STK11, GNA14, POLR3A, TRPV4, KIF1B, NGF, C1S, RARA, WT1, BCL7B, PHKG2, MTMR14, PHKA1, POU6F2, ALAD, MMP2, NUP107, CFTR, LBR, TERT, NCF1, NEFH, NTN1, ATXN3, NUP133, TSC1, HPDL, DLL3, PIK3CG, STX1A, AMPD3, ATP7B, IL36RN, ACTA2, DPM3, HBG2, ABCC9, ATM, PGK1, NUP160, HNRNPA1, HFE, SF3B1, ALMS1, MSH2, SOST, OPA1, G6PD, HPS1, SLC25A42, CCN6, AAGAB, SMAD3, SVIL, KCNJ2, DLST, ADA2, MESP2, CAV1, FGF23, ACTG2, NPRL2, HADHA, GNPTAB, COL11A2, FN1, PNPLA2, XPC, CD247, MYO1E, COL14A1, ZEB1, RPS20, SCN4B, ERBB3, FOXE3, SLC25A11, LRP1, COL11A1, KCNJ5, TSC2, FGF13, EPAS1, COQ8B, GP1BB, TNFRSF11A, INF2, NDUFAF6, IL6, PKDCC, AGBL1, SPTLC2, NUP155, ALK, TAF15, PMS2, NPHS1, GNPTG, GFI1, RNF168, ICOS, VSX1, ARHGDIA, SMAD4, FIP1L1, FBN1, FLVCR1, TEK, IFNGR1, WRN, BAP1, SCN5A, PON2, PSTPIP1, PIGY, TBX6, TCF4, PHKB, CASQ1, KRT6A, RAD51, COL9A3, ALG9, PRKG1, PITX2, GATM, PRORP, UQCRH, AP2S1, STAT5B, FDX2, ACTN4, NUP93, DMD, IL12B, LZTR1, COMT, RET, ABCG5, SPTBN1, IL1RN, PGAM2, LEMD3, ATP7A, MAT2A, LACC1, SLC4A11, TTN, PRKAG2, CDKN2A, RFC2, NUMA1, IL2RB, GBA1, OPA3, PPARGC1A, SLC22A12, POLE, EHHADH, FKBP6, CPT2, SMARCE1, IL12A, CHST11, TYMP, TNFSF11, GNA11, ACADVL, FHL1, JAK2, SLC34A3, DNAL4, HBB, MLH1, SCN2B, SMAD2, CRPPA, TREH, OBSCN, CHST3, CTLA4, PSMB9, HLA-DPA1, GUCY2C, SREBF1, POMP, BICC1, TOP2A, MATN3, ENO3, SQSTM1, RREB1, NCF4, COL4A3, FKTN, MYL4, TRIM28, IRF2BP2, MLX, DNA2, DDIT3, DCC, VCP, LMO1, ELN, UBA1, TBX1, ANKFY1, LPIN1, OPLAH, HABP2, CEBPE, CLCNKB, ZFTA, IRF5, SPTA1, COL17A1, NUP37, SLC2A9, PIGA, COQ7, APC, PPARG, RBCK1, MAX, PTPN2, MUTYH, RIPK1, CLPB, SYK, PKD1, ABCC2, FH, SNX10, EMP2, LIMK1, KIT, APOB, CAVIN1, UBAC2, HEY2, STAT3, TWNK, BMPR1A, TBC1D8B, BAZ1B, NR1H4, CCND1, TGFBI, CHST6, CFH, MMUT, DMPK, GJA5, F12, OVOL2, PYGM, HACE1, FTL, MFAP5, TRPM4, EPB41, LDHA, COL10A1, WNT3A, CARS2, SEMA3D, LMX1B, SCN4A, F8, ANG, EWSR1, MT-CO1, ANKRD55, CDKN2C, F5, COL9A2, PSMB4, CBL, PHEX, PIGT, MYH3, HYAL1, PIK3CA, ABCB4, KRAS, PNPT1, CD46, LPIN2, CLDN16, HLA-DPB1, CD55, ANKH, SDHC, GTF2IRD1, HMBS, CRB2, HEXB, ATXN2, NOD2, EMD, HMGCR, SAA1, NEK1, ADAMTS19, CYP2R1, KCNJ3, OTULIN, PKHD1, NFKBIL1, ARSB, TGFBR2, NAB2, NGLY1, FOXP1, CD2AP, HSPG2, C1R, TXNRD2, RASA1, HPGD, HIRA, MYL2, MAGI2, RNF6, SOX10, PLN, BSCL2, GJB6, TRPC6, MYLK, DKK1, MEN1, SPP1, KCNQ1, SEC63, PORCN, DDRGK1, MYH11, HS3ST6, NUP205, POPDC1, MIF, PLEKHM1, PPA2, MT-CO3, PTPN11, MSMO1, PML, CTNS, BTNL2, IL23R, PLCE1, DNAJB11, COL4A5, ABCD1, CFI, ALDOB, ZMPSTE24, MST1, MMP13, TYROBP, POMT1, PHOX2B, PRKCD, TBL2, OPTN, COL3A1, EPHA4, SDHD, CNBP, PIEZO1, SLC39A14, SMARCB1, STX16, ATP2A1, SOD1, PDGFRA, ALG5, DMP1, PALLD, MET, ALDH18A1, BUD23, RABL3, AIP, TCIRG1, CTRC, DNAJC30, FUS, TMEM43, FAR1, EXT1, ELANE, CLCN5, MOCOS, ASXL1, WIPF1, ERLIN1, LRP12, TGFB1, SDHAF2, PLCG2, VANGL1, CCNF, FERMT3, PCSK9, IL10, PMS1, ERAP1, TLR7, WAS, VDR, BIN1, PRNP, IDH2, SEMA4D, MLIP, SLC26A1, STIM1, MYC, CLCN7, VPS37D, BCL11A, GK, PTEN, ERCC2, SCNN1G, PRKAR1A, CCR1, LIN28B, CAPN3, COL8A2, DAAM2, SCN9A, ABCA1, NKX3-2, REEP2, CDH2, LIG3, ATRX, MMP1, SCNN1A, EPOR, GNAS, CPA1, MYF6, TNFRSF1A, PFN1, MINPP1, C1QB, MPL, BRCA1, KLRC4, ZNF687, DAO, SMO, SLC25A26, ASPN, REST, DAXX, SLC40A1, NF1, DBH, WWOX, NLRC4, ENG, FSHR, PMP22, ATL3, SLC34A1, B2M, SCN3B, LOX, KIF7, IKZF1, TRAPPC2, HGD, FLI1, GOSR2, RUNX1, STING1, IL2RA, TNFRSF13C, ERBB2, CR2, TNFRSF11B, KY, UBQLN2, TNXB, POLD1, STAR, TGFB3, TRAPPC11, MEF2A, CYSLTR2, SPAST, GCGR, NF2, MYH7, CTNNB1, KRT16, GYPC, KLF1, EPB42, NABP1, GPC3, SYNE1, COL1A1, CD244, THSD4, AKT1, RNASEH1, TMEM270, SRSF2, CLCN1, PON1, NLRP12, CHCHD10, SLC25A4, SCN11A, HLA-DRB1, GNAQ, APRT, PRSS1, IRAK1, CCR6, TREX1, AGXT, XPA, NOTCH2, GPR101, LMNA, TRAF7, TACSTD2, MEFV, MLH3, HLA-DQB1, LYN, NFKB1, ANLN, SCNN1B, MME, PTPRO, PRSS2, MTTP, EXT2, MYOT, CDKN1A, CORIN, COL9A1, ORAI1, MSH6, HTRA1, FAN1, CCDC78, NLRP3, ERCC3, WNT1, KCNN4, MYBPC3, NPHS2, SFRP4, VWA1, NOS1, FOXE1, PHKA2, MC2R, SPINK1, SAT1, POLG2, RELA, TRIM32, DIS3L2, GPR35, SMPD1, CASK, SI, SEMA3C, FAS, IFT140, LMNB1, ZBTB16, SCN1B, GHSR, MRPS2, COMP, LDLRAP1, GRHL2, FMR1, SERPING1, FIG4, PSAP, HNRNPA2B1, UFSP2, ABCC6, COQ6, TBX18, ATL1, CAV3, SPTLC1, ENPP1, KRT6B, GATA5, DGAT1, TGFB2, PON3, CRLF1, BMP6, METTL27, TRPA1, SRP54, SLC34A2, DNAJB6, TBK1, MALT1, TET2, ARVCF, MDM4, MATR3, GLA, AP1S3, MYCN, DLEC1, KRT14, COL5A2, TRIP13, SRP19, SERPINF2, IRF4, SDHA, COL5A1, GLE1, HOGA1, GAPVD1, NNT, ATP8B1, MFN2, FLNC, MAFB, TLR4, PALB2, MIEF2, GJB2, PTH1R, ACAD9, PRTN3, ACADM, HLA-DQA1, ACTC1, GLT8D1, GNE, MLYCD, SLC4A1, OTC, NUP85, WASHC5, CIITA, LPL, ECE1, APOL1, DNM2, KCNE1, CAT, MED12, ESR1, PPOX, NPRL3, ARHGAP24, MSTO1, SDHB, RB1, ALDH4A1, ANO5, CD81, HLA-B, PDGFB, ANK1, SEPTIN9, PRDM5, CPOX, ELF4, ACP5, UFD1, THPO, NKX2-6, EDN3, SLC22A4, NTRK1, TBL1XR1, CYP19A1, TK2, DSG2, PRKCSH, SLC12A3, TONSL

Column: Table3.xlsx-Intersection_of_pain_and_MDGs-TCGA-PAAD_MDGs
Genes (443): ID4, ECHDC3, CAPS, PCSK1, CSNK1D, CARD11, KLHL32, FLT4, GCLM, CWF19L2, S100A14, SCOC, ZNF132, KCNJ8, TMPRSS5, HEBP1, ZNF610, RBM10, PDIA2, SOX15, TNK2, SAMD10, TSPAN8, CD28, BAIAP2, LRRC4, RAB36, TNFRSF12A, ZNF790, ORAI2, ZNF329, TMEM79, IGFBPL1, EPB41L3, DEDD2, PRMT2, TUBB1, LIAS, DAPP1, FAM131C, ZNF394, CSNK1E, PMEPA1, CPEB4, MOGAT3, RPS4X, BAMBI, CTRB1, GIMAP4, EPS8L3, MTHFD1L, APOBEC3C, TPM2, CCDC8, TOLLIP, CHST2, PDGFA, SLC25A37, IFI35, ZNF681, SPPL3, CDR2L, ZNF414, SOCS7, SURF1, SHPK, SMG7, ACACB, CORO2A, MCM5, KLF4, PDCD1LG2, MICAL2, NFKBIB, SPSB1, ANKRD9, NFKBIE, FFAR1, RASA3, CXXC1, MED13, CATSPER3, SNAPC4, ZNF544, TMEM45A, TRIP11, DSCAM, MGAT5, EZR, CYP4F12, SLC2A11, GPR137B, IDO1, LGALS3, SPIN2A, ZIK1, MKRN3, CPNE2, PLXNB3, LY9, RUNDC3B, SELPLG, CCND2, ZDHHC3, ZNF304, S100A4, MFAP2, CLIP4, ODAD4, ABAT, ANXA9, BEX1, DHRS9, NPC1L1, QTRT1, THOC6, TPCN1, SMYD3, PABPC5, AKR7A2, MECOM, CNTN1, KRT20, TMPRSS12, RRS1, TRAF2, SPDEF, RGS1, SP140L, ZNF879, NAGS, CHST7, SLC16A4, RGS22, KCNK7, MTMR7, RAB34, DHRS2, ISCU, ZDBF2, IL23A, MARCKSL1, LIPH, ITPKB, GKN2, INA, LCK, C10orf53, NEURL4, GPLD1, VIM, TMEM139, CCR4, UQCRC1, ZNF532, CHRNA1, FGD2, GRK1, ZNF382, CBX8, MAP3K14, OR2L13, RNF135, INSL4, RPL39L, GABRR3, SCAMP4, SLCO4A1, DUSP7, USH1C, NRL, SH3BGRL3, SLC12A9, ECT2, CNTN4, GCH1, CUZD1, PLA2G2A, TSTD1, CBLN4, PLAT, IL4, S100A16, SLC6A18, MEP1B, NLRP2, SSR4, ZNF90, ZNF772, PSMG3, ZFP30, CAB39, CDC40, LY6D, RHOF, NMNAT2, IL2RG, SH3BP1, TINAGL1, SEMA3F, CALHM3, REP15, LRRN1, THEMIS, TRIM29, HTR2B, NRARP, EXPH5, PUS1, NPY5R, HAPLN1, ACBD5, TAGAP, TSPO, EIF5A2, ZNF556, KLHL9, WIPI1, BMAL2, AXIN2, C1QTNF3, SDSL, RSPH6A, ZNF773, VGF, SLC35F2, NOX1, SLC15A5, AGAP3, FADS2, TMEM175, HPCAL1, KLF2, OAS2, DDR1, GCK, GPR119, CNRIP1, PCYT2, CAPN9, MALL, APOBEC2, EDEM1, ZNF664, ZNF528, EPS8L1, CELA3A, GPX2, IFFO1, STAMBPL1, NHLRC4, ARSG, BCL2L1, ZNF559, RSBN1, RRP9, ADHFE1, TMEM179, ADAM28, SLC17A2, CYFIP2, MIOX, GALE, SLC2A13, DGKQ, SF3B3, SAA2, TNFRSF1B, THRA, UNC93B1, CLEC2D, PRSS12, ZNF134, PIAS2, TNFRSF10B, ZNF473, ZNF578, ASAP2, SIGIRR, PACSIN3, ANAPC2, CKMT1B, ARHGAP4, CD200, IL12RB1, ST6GALNAC1, C1orf162, CLDN23, SP100, ZC3H10, LSP1, CASZ1, ANKMY2, KLF15, TMEM86B, MBP, PHGR1, GUCY2D, ZNF334, NUP210L, BLVRB, S100A11, VSIG2, ZNF667, PPT2, SLC25A1, TUFT1, ZG16B, CX3CL1, ZNF461, POR, DPP10, BRF1, THTPA, AACS, ZNF311, AGR2, ELMO1, RPL8, USP30, GPRASP1, OR2K2, S100A2, RHOBTB3, FNDC4, SIK2, OLFM4, ZNF775, KRT19, TSPYL5, TAS1R1, SFN, DNALI1, SERPINB9, ZBED2, C22orf42, ABCB1, EIF4EBP3, TNIP2, BRI3, TCF7L2, VILL, CELA3B, FMNL1, IFI27, SYNPO, ISG15, TGIF2, DPP6, ABHD13, FOLH1, BST2, GFPT2, GALNT14, THOP1, CTSH, CMIP, ZNF585B, NDRG1, ELF5, OSBPL3, VSTM2L, ZNF154, LRRFIP1, TRAPPC3, DDX43, TINAG, TBC1D10C, TMEM88, TTC13, SOX17, NECAP2, ARRDC2, GPR171, IRF8, MYEOV, PTP4A3, TNNI2, IL32, ZBBX, DCAF13, NFATC1, FRRS1, RTP4, FBP2, PDLIM4, OR6K2, DPP7, PFKP, GAS2, COL1A2, IRF1, STAMBP, FKBP8, ABHD15, CANT1, DOK1, NEU1, CLEC14A, ZNF135, TRPV6, PIK3C2G, RNF103, TAF1D, GJD2, ZNF626, ACSS3, ZNF257, ZNF671, LY96, ZNF844, KCNAB3, FBXO10, CALML3, CDO1, RNF149, FRMPD1, GNA15, PRR7, ADAM8, LY6H, IL17C, GFOD2, SLC28A2, PKN3, DNAH14, SMOC1, LY6K, ETS1, ADAM2, KCTD1, RNF182, EFHB, MRPL24, BAG3, ADAMTS3, NTHL1, DENND2D, MAGEA1, SBK2, LMBR1L, ANXA3, PLAC8L1

Column: Table3.xlsx-Intersection_of_pain_and_MDGs-Pain
Genes (801): SEC24C, TMEM270, MSTO1, PLCG2, SEMA3D, IDUA, RNF168, RYR1, GOSR2, FLVCR1, ABCA1, PAX2, UNC45A, COL11A1, STOX1, MYC, TEK, FMR1, FGF13, TNNC1, SRP19, POMP, CRPPA, ALDH18A1, PPA2, CTNNB1, FUS, ENG, CARS2, RBCK1, DSG2, MALT1, IKZF1, PYGM, C4A, COL5A1, SPP1, TRPS1, DCC, HIRA, F5, TRAPPC2, WT1, REEP2, CRLF1, ACAD9, SLC26A1, GTF2I, ADAMTS19, COL5A2, ATP7A, VANGL1, ALG9, ANKFY1, OPA3, CD2AP, PGAM2, KRT6A, MMP1, CARD8, CLPB, LACC1, MYLK, KCNJ3, EDN3, LBR, HLA-DPB1, ARHGDIA, TGFB3, AKT1, MMP2, TMEM43, ABCG8, SCN4B, LMNB2, ERCC3, MINPP1, RET, ADA2, CFH, SVIL, PTPN11, SDHB, PKHD1, NF2, KCNA5, SDHA, PMP22, SRP54, MTMR14, NNT, EXT1, TRIM28, HLA-DRB1, PSMB9, SCN9A, CR2, CAVIN1, HNRNPA2B1, KRT14, ZNF469, NPRL2, HADHB, MS4A1, IL1R1, MME, PALLD, STAT4, POLR3A, COX6B1, SLC25A4, PPARG, GNA14, RAD21, MFN2, TK2, NUMA1, NOD2, MESP2, NKX2-6, FOXE1, TARDBP, CFAP410, DMPK, UFD1, TRAPPC11, C1QB, PHEX, HLA-DPA1, DAO, DNA2, RELA, KCNJ5, SLC4A11, SDHD, STIM1, RIPK1, FLNC, SPTBN1, ANLN, DLL3, UBAC2, NFKB2, ECE1, HPS1, GJB6, VPS37D, STAT5B, SEC63, GNPTAB, BTNL2, DNAJB6, GNB2, PIK3CA, DNM1L, ALMS1, UBQLN2, COL1A1, BMP2, COL4A5, PALB2, CASQ1, ATXN3, SLC12A3, HBB, TNFSF11, AIP, HPGD, ACADVL, ORAI1, OPTN, AGBL1, SUFU, SMAD3, TSC1, TBC1D8B, LRP5, CD244, FAN1, CCND1, WNT1, HGD, ENPP1, COL9A2, SMARCB1, DDIT3, PDGFRA, HBG1, TRIM32, EPHA4, TXNRD2, ALDOB, COQ8B, CDKN2B, LMNA, JAK2, ZNF687, SOST, FLT1, KRAS, COMT, NPPA, ALDOA, ANTXR2, TYMP, SLC25A11, BAZ1B, PIGY, CAV1, TET2, PRORP, TNFRSF11A, NUP160, IRAK1, MRPS2, TNFRSF13C, GCGR, WIPF1, STX16, PRNP, STAR, KRT6B, POLE, LOX, WWOX, PON1, SEMA4D, NPM1, CTNS, PFKM, CDKN1A, ATXN2, GATA4, SCNN1G, MEFV, VDR, ZMPSTE24, IL36RN, VCP, HMGCR, TACSTD2, NLRP3, CHST11, IL6, PIK3CG, PML, B2M, NKX3-2, IL12A, HACE1, METTL27, FHL1, ACTG2, DNMT3A, SLC26A2, UFSP2, XPA, UBA1, ERLIN1, PTPN2, PITX2, EWSR1, KCNQ1, NKX2-5, CAT, INF2, ARSB, CLCNKB, VSX1, PRTN3, CASR, CTSK, ANKH, SLC22A4, DCTN1, ATL3, SOD1, AGXT, COQ7, SEMA4A, ACADM, GK, ATL1, ANKRD55, RUNX1, P4HA2, OPLAH, SLC39A14, ABCB4, FIP1L1, LPIN1, SLC34A1, HLA-B, KCNE2, PDGFB, CHEK2, GLE1, LIG3, RARA, IL2RA, ERBB3, COL9A1, JMJD1C, MOCOS, NOTCH2, NF1, EPAS1, GJB2, LPL, DNAL4, TWNK, PTEN, HBG2, COL10A1, SPAST, LPIN2, PPOX, COL14A1, CLIP2, ACTN4, WNT3A, TREX1, SYNE1, RAD51, GLT8D1, NAB2, ATP2A1, LMX1B, BCL11A, TLR7, C1R, PIEZO1, PHKB, FDX2, SERPINF2, MEF2A, RASA1, MED12, NUP133, NEK1, STING1, ASXL1, ARVCF, TGFBI, TRPA1, EPB42, CDKN2C, SLC34A3, ELN, GRHL2, ERBB4, ERBB2, SCN11A, LDHA, ABCB11, HNRNPA1, MMUT, VHL, HLA-DQB1, FH, TERT, IFNGR1, ACTC1, IDH1, EPCAM, DMP1, PIGT, GATA6, COL4A3, BRCA2, FN1, PKDCC, PLCE1, COL7A1, VAPB, PTPN3, OBSCN, KLF1, TBL2, SEPTIN9, CFTR, PRDM5, ZBTB16, CLDN16, MVK, GLA, TREH, BSCL2, GTF2IRD1, KY, PRKAR1A, MLH3, BCL10, STX1A, CYP27B1, MAGI2, TGFB1, PORCN, NGLY1, RB1, HEY2, SLC2A9, NLRC4, CDKN1B, FAR1, MAX, BIRC3, NCF4, ASAH1, TYROBP, CDKN2A, MRAP, SYK, TRAF7, GNAS, TCF4, MYBPC3, SCN1B, POLG2, MLIP, RABL3, CHST3, CYSLTR2, BIN1, EHHADH, ABCC2, AP1S3, EIF4H, PRSS1, HEPHL1, DSE, ABCC9, SOX10, CHMP2B, GPC3, SAA1, BAP1, FKRP, BMP6, TBX6, PTH1R, EPB41, CAPN3, APOB, IL10, TRPM4, MATN3, KRT17, NPRL3, DYSF, TGFBR1, TSC2, PRKCD, ANXA11, IDH2, PKD2, THSD4, PRSS2, FIG4, TAF15, KLRC4, CALR, SMPD1, WRN, PFN1, ERCC2, NGF, TCIRG1, DLEC1, PTPRO, TOP2A, LMNB1, TNFRSF11B, LRP1, COL9A3, LIN28B, TMEM127, TNFRSF13B, PRKCSH, PCSK9, LDLR, DNAJB11, WASHC5, CLCN7, POPDC1, SCN2B, ZEB1, ERCC5, NUP93, MDH2, PMS2, MSMO1, NRTN, MSH2, GHSR, GJA5, COMP, MLX, CFI, ACTA2, CD19, MEN1, ANK1, COPA, GNAQ, STAT3, TNXB, PSTPIP1, NUP155, LYN, SCARB2, ZFTA, MYH11, MYCN, CIITA, CCDC78, GPR35, ANO5, PSAP, CCR6, ALK, TRPC6, MLYCD, DNAJC30, TREM2, MITF, PLEKHM1, PON3, CEL, TP53, TGFBR2, TRPV4, POLR3GL, SMARCE1, AMPD1, GNA11, SFRP4, GATA5, MTTP, NLRP12, ESR1, MYF6, MCM6, MYL2, SDHC, ACP5, MT-ATP6, MLXIPL, COL4A6, OPA1, FSHR, CD55, ATP8B1, NFKBIL1, SCN3B, PRKG1, KRT5, CASK, SLCO2A1, SLC4A1, KCNE1, PSMB4, IFT140, DLST, EMD, CDH2, HABP2, MIF, PHKA1, WAS, ALAD, SEMA3C, NCF1, GANAB, DMD, DDB2, NR1H4, RFC2, ANG, NTN1, HMBS, IL1RN, MIEF2, FLI1, POMT1, MFAP5, PIGA, TBL1XR1, APOL1, NUP37, MYO1E, NPHS2, MLH1, ICOS, BUD23, OTULIN, CDC73, HEXB, FOXE3, CAV3, KRT16, RPS20, CLCN1, SPTB, TTN, ATM, SH2B3, FKBP6, MT-CO3, ERAP1, RRM2B, GTF2IRD2, MYOT, GBA1, ENO3, PRKAG2, CORIN, POU6F2, DNM2, MYL4, OVOL2, SPG7, SQSTM1, MC2R, SRSF2, SMO, DDRGK1, NUP107, ARHGAP24, ERCC4, SPTLC1, SLC40A1, SLC25A42, SNX10, DBH, LZTR1, DAAM2, KIT, BRCA1, BCOR, ALG5, NOS1, SERPING1, KIF1B, PLN, DAXX, HARS1, SDHAF2, REST, CHCHD10, CLCN5, SREBF1, MMP13, CD46, CPOX, HS3ST6, GAPVD1, POLG, DPM3, F8, PHKA2, ATP7B, IL23R, SCNN1B, LMO1, APC, MDM4, LDLRAP1, CCNF, DEPDC5, HFE, HLA-DQA1, FBN1, C1S, POLD1, TGFB2, APRT, BMPR1A, HADHA, TBX18, MAT2A, NUP205, SPTA1, GATM, CRB2, PMS1, COL2A1, SLC25A26, PRKRA, ASPN, SYNE2, FGF23, TONSL, ABCC6, MET, ZNRF3, ELANE, MYH3, PNPT1, CEBPE, IRF5, CYP2R1, EPOR, GPR101, SCN4A, SLC34A2, COL8A2, CCN6, CPA1, PHOX2B, MSH6, KCNN4, NUP85, PKD1, PGK1, AMPD3, NAGLU, SF3B1, NEFH, FKTN, IL12B, AP2S1, GUCY2C, CNBP, TBK1, AAGAB, TNFSF12, RNASEH1, SPTLC2, EMP2, GFI1, MT-CO1, NTRK1, SCN5A, KIF7, SMAD2, TLR4, SPINK1, MST1, DKK1, ATRX, NDUFAF6, CBL, ABCD1, SAT1, ABCG5, UNC13A, SI, IL2RB, DIS3L2, PNPLA2, PRPH, ZMYM3, NPHS1, MATR3, DNASE1L3, GDNF, CYP19A1, DGAT1, FAS, FTL, HYAL1, CD247, UQCRH, SH3TC2, BCL7B, COQ6, HPDL, SLC22A12, GP1BB, F12, GNPTG, LRP12, HOGA1, STAT6, TBX1, CCR1, TMEM126B, OTC, FOXP1, IRF2BP2, XPC, PPARGC1A, NABP1, MUTYH, CCN2, COL11A2, RNF6, LEMD3, MYH7, TNFRSF1A, CPT2, RREB1, THPO, EXT2, STK11, PHKG2, MPL, SMAD4, ALDH4A1, CD81

Column: Table3.xlsx-Intersection_of_pain_and_MDGs-TCGA-PAAD_MDGs_Pain
Genes (26): DGUOK, ELF4, TRIP13, EDNRB, SCNN1A, PTPN22, PSMB8, BICC1, LIMK1, NFKB1, HTRA1, GNE, COL17A1, CHST6, KCNJ2, FERMT3, MAFB, COL3A1, PON2, IRF4, CTRC, GYPC, VWA1, CTLA4, HSPG2, G6PD

Column: Table6.xlsx-89_key_genes-Unnamed_0
Genes (88): SCAMP5, SGSM2, OGFOD3, KCNK3, APLP1, FXR2, PNMA8A, TOM1L2, HDAC5, VAMP2, BEX1, GIPR, SEZ6L2, CRTC1, BRD3OS, BEX2, CD99L2, BCAM, DUSP26, SCG5, APBB1, ELAPOR1, CASTOR2, P4HTM, PTPRN, ATP6V0E2, SLC29A4, CHGB, FAM174A, SNAP25, CRY2, GPRASP1, USP11, ABCC8, TCEAL3, ATP6V0A1, SLC7A8, PLPPR2, KCNJ11, LRPAP1, MORN4, NRCAM, REC8, PCSK2, XTBD1, ADGRL1, ARVCF, EMC10, TMX4, NAT14, PTPRN2, RTN1, RAB36, TSPAN7, CDS2, B4GAT1, CA11, DTX3, CPLX2, ARFGEF3, ZNF467, CYB5D2, ELL2, TBL1X, CIRBP, BAIAP3, NAP1L5, NRSN2, C14orf132, RUFY3, SYT7, SSBP4, GNG2, BEX4, SYP, CLIP3, GPRASP2, RHBDD2, PPP1R1A, WNT4, ERP29, NEURL1, UBE2O, PODXL2, KCNH2, CPE, DZIP3, TMOD1

Column: Table1.xlsx-TCGA-Methylation_status_of_MDGs-Unnamed_0
Genes (469): ADAMTS3, ASAP2, PMEPA1, RBM10, RNF149, FNDC4, PSMG3, TINAG, SFN, CYFIP2, APOBEC3C, VSIG2, TSPYL5, IDO1, ZNF667, HTRA1, ELMO1, SOX15, KCTD1, USP30, NRARP, RAB34, DUSP7, ORAI2, UQCRC1, ACACB, IL32, PLAC8L1, SELPLG, CSNK1D, DCAF13, SHPK, TCF7L2, NFATC1, CANT1, VSTM2L, ACSS3, ADHFE1, NRL, QTRT1, TMPRSS5, PKN3, SLCO4A1, SLC35F2, S100A2, CYP4F12, PDGFA, MECOM, RAB36, PLXNB3, SYNPO, RASA3, SPPL3, ZNF528, CDO1, MICAL2, HAPLN1, MEP1B, INA, PDCD1LG2, BMAL2, ZNF578, DSCAM, ZNF671, SH3BGRL3, GNE, ZNF556, ANAPC2, DGUOK, RTP4, BRI3, ECT2, DENND2D, DNALI1, VIM, GIMAP4, SPSB1, ZNF772, FADS2, GPR171, S100A16, MKRN3, UNC93B1, LSP1, RRS1, PIAS2, SPDEF, MAGEA1, CALML3, SOCS7, THTPA, IL2RG, IL23A, MED13, RNF135, PHGR1, FOLH1, LGALS3, NEURL4, SLC16A4, CX3CL1, CMIP, SMG7, NTHL1, RGS22, TINAGL1, DHRS9, KRT19, KCNK7, MGAT5, ETS1, BICC1, LIAS, COL17A1, ZNF544, TMEM79, IRF1, FAM131C, FRRS1, TMEM45A, ACBD5, CAB39, TUFT1, OLFM4, TSPO, CHRNA1, RPS4X, GFPT2, OR2L13, RHOF, MTHFD1L, TNK2, OR2K2, SF3B3, ZNF394, LY6K, TMEM179, BCL2L1, TOLLIP, TAGAP, ZNF585B, SOX17, SLC25A1, CLEC14A, ZNF626, ANXA3, TMEM175, ZNF154, ELF4, LY96, NFKB1, TMEM139, RUNDC3B, TNFRSF1B, GAS2, DAPP1, ISCU, BAMBI, DPP6, GKN2, ZNF879, FERMT3, G6PD, KLF2, BAIAP2, C1QTNF3, RHOBTB3, OAS2, MBP, BLVRB, SSR4, ODAD4, ZNF135, BEX1, NEU1, TRAF2, EPS8L1, LMBR1L, REP15, USH1C, EFHB, MIOX, MAFB, EZR, PPT2, MYEOV, ZNF461, ABHD13, CLIP4, CCND2, AACS, CHST6, CELA3B, SLC2A11, FBP2, RPL39L, TTC13, DHRS2, AXIN2, GNA15, VWA1, CTRC, SLC25A37, SCAMP4, DDX43, PCYT2, SP140L, PABPC5, NUP210L, MFAP2, TUBB1, GALE, RRP9, ISG15, PRMT2, TBC1D10C, ARHGAP4, ADAM28, APOBEC2, PON2, CWF19L2, TMEM86B, CPNE2, BST2, SIK2, EIF4EBP3, ZBED2, CTLA4, CLEC2D, PLA2G2A, KRT20, SEMA3F, LY6H, EIF5A2, WIPI1, FFAR1, MCM5, OR6K2, KCNJ2, NECAP2, ZNF681, NDRG1, AGR2, PUS1, LIPH, C1orf162, DPP10, NFKBIB, SBK2, KCNJ8, NFKBIE, TAF1D, KLF15, ELF5, THOC6, SCOC, CBX8, HPCAL1, ZNF311, CTRB1, IL4, ZNF382, INSL4, MARCKSL1, THOP1, TMEM88, ZNF329, TPCN1, SLC2A13, ZNF132, CHST2, SH3BP1, DPP7, PTPN22, LY6D, CATSPER3, TNNI2, EXPH5, IFI35, TRIP11, IGFBPL1, CPEB4, ZNF304, CLDN23, TNFRSF10B, ZNF775, ZNF610, CBLN4, VGF, ZDHHC3, TAS1R1, S100A14, RPL8, SAA2, PDIA2, AKR7A2, CD200, RSBN1, KLF4, ZNF664, S100A4, STAMBP, NPY5R, SDSL, NLRP2, ADAM8, HEBP1, ARRDC2, TNFRSF12A, FBXO10, CASZ1, SLC15A5, LCK, ZNF473, CALHM3, GUCY2D, CAPS, PACSIN3, PTP4A3, DEDD2, THEMIS, CDC40, MALL, CUZD1, LRRN1, PSMB8, ST6GALNAC1, NMNAT2, C22orf42, MOGAT3, PLAT, ID4, PFKP, SNAPC4, RGS1, ZNF134, POR, CHST7, ECHDC3, C10orf53, ANKRD9, GPR119, SLC17A2, CARD11, PRSS12, ARSG, CELA3A, GPX2, EDEM1, GJD2, SPIN2A, DNAH14, IFFO1, GABRR3, ZBBX, TRPV6, CNTN1, PRR7, ITPKB, SAMD10, GFOD2, LIMK1, IRF4, AGAP3, EPB41L3, FRMPD1, BRF1, SLC28A2, ZNF532, MTMR7, KCNAB3, ZNF414, TGIF2, SERPINB9, ZG16B, FKBP8, GYPC, CDR2L, DOK1, NHLRC4, BAG3, SMOC1, GPRASP1, PDLIM4, GPLD1, GCK, DDR1, TRIP13, TRIM29, GPR137B, HSPG2, ZNF90, S100A11, COL3A1, EPS8L3, SLC12A9, CORO2A, ZNF559, CSNK1E, ABCB1, TMPRSS12, SCNN1A, ABHD15, IL12RB1, NPC1L1, IL17C, PIK3C2G, RSPH6A, TNIP2, ZNF790, LRRC4, ADAM2, FLT4, CCDC8, CXXC1, GCH1, SLC6A18, SURF1, ZDBF2, EDNRB, CNRIP1, TRAPPC3, SIGIRR, RNF182, NAGS, ABAT, ZNF844, COL1A2, SP100, IFI27, CNTN4, TPM2, GRK1, CKMT1B, KLHL9, ANXA9, ZNF257, CD28, FMNL1, SMYD3, PCSK1, IRF8, VILL, ZNF773, ZNF334, HTR2B, OSBPL3, CCR4, KLHL32, ZIK1, STAMBPL1, RNF103, TSTD1, GCLM, ANKMY2, LRRFIP1, FGD2, MAP3K14, GALNT14, ZFP30, NOX1, MRPL24, TSPAN8, DGKQ, CAPN9, LY9, ZC3H10, CTSH, THRA
